Source: Rummagene, which extracts columns of genes from supplementary tables. Genes are given as human symbols even where the study used another organism, and not in the table's order.

Genes (1844): EPHA1, MYRF, EEF2, NEU1, IKBKG, MMP14, WDR1, SNX29, CFAP410, ZNF428, PMVK, ADM2, DGKQ, ATF3, ZNF865, DAB2IP, HDAC5, NAB2, GSS, DDIT3, IER2, PYCARD, DUSP2, MTMR7, AGTR1, PXDN, PDLIM7, NPEPL1, TRAPPC12, NRG1, NPDC1, OSM, PLOD3, CAPN2, ELOB, PPP1R2B, APLN, PPP1R9B, CEP295NL, AGER, INSYN1, IFT56, VASN, B4GALNT3, ACTR1B, BAD, SLC26A11, MUC1, RUSC1, KIAA1143, SLC75A1, PP2D1, PLD3, ADPRS, CABIN1, MAP3K11, MOB1B, LRP4, RAB20, CTBP1, ZFYVE19, UTP14C, TNRC18, FNDC10, MYLK, PDK4, TGFB1, HSPB1, SSNA1, LZTS2, LMTK3, BBLN, MRPL55, PKD1, ARRB2, EFS, COL3A1, IFIT1B, LMF2, VPS52, TECPR1, SLC24A4, TMPRSS2, SGSM3, KANK3, ABCB8, CYREN, CREB3L1, TMEM94, HAGHL, KNDC1, DPYS, MICAL1, MACROD1, C1orf198, KIF7, UNC13D, FAM50A, CSPG4, GOLGA2, SLC45A3, ALDH16A1, VWCE, KRT7, ITGBL1, TRIM41, NAA10, RPS19BP1, CCN1, H4C13, DGCR2, AGBL1, SPINT1, SFTPD, RBM19, CNIH1, ARHGEF18, PALM2AKAP2, TSR3, AGR3, GMFB, RING1, AMOTL2, PPP1R13L, CAMTA2, PLAU, SOD3, DENND3, GPR162, PACS2, GTF2IRD1, FES, LTBP1, OSR1, TMED5, TMEM35B, RGS12, PCMTD1, ZNF579, UNC93B1, DRC4, TSPO, TMEM106B, CD74, DEF8, PARVG, PDGFA, DTX4, WDR91, CDH24, ZNF775, GRAMD1A, E2F1, MCM2, NELFB, TKT, LGALS1, MYL9, SDSL, SLC12A4, PPP1R14A, ALAS2, ICOSLG, CLIP2, PDZK1, PRSS8, CHLSN, DMKN, SAT2, MBLAC1, SCAMP1, RSAD1, MINK1, TMEM161B, PWWP3A, RHOT2, TRPV2, TRMT1, AMPD2, ZNF710, PLIN3, MYL4, FAAP100, CLDN4, SLC16A8, RAB11FIP5, FASN, GABARAP, CSPG5, DAPK3, ELMO3, OGFR, PLCB2, RHOF, GLIS2, PRDM16, SLC26A1, CFAP73, ABCB1, NECAB1, GTPBP6, RFNG, KIF1C, KLHL30, MIIP, ATG4B, GPT, SUSD2, TMC8, CACNG4, PHF6, RAB11FIP3, DGKZ, PHLDB3, TMEM54, WDR6, RPGR, CROCC, TPRN, CBS, GOLGA8B, SREBF1, MEOX1, PITPNM3, ITGAX, MARCHF4, COMTD1, TSPAN19, RNF213, S100A4, MST1R, GCOM1, FBXL15, SLC18A2, MFSD12, ENO3, NFKBID, TNNI2, ORMDL1, SLC15A3, MAGED2, SIRT2, UCHL5, PALM, SOX7, MAP3K14, HS3ST3A1, SLC26A2, ADGRB2, SYNE3, ADAM8, CYSRT1, DDR1, SERPINH1, SLC39A13, SH2D3A, GNPTG, RXFP1, PPM1M, EIF3CL, DACT3, MIB2, OLR1, TUBGCP6, ALKAL1, CENPT, C8orf82, IER5L, SCARF2, ACADS, CYP51A1, ERH, CLASRP, STYX, PLEKHG4, CCDC181, PACSIN2, MAGED4, CAPG, NUP210L, MISP, PEX6, P4HA2, TSPAN6, TSLIG3C, DNMT3A, TRAK1, ALDH4A1, GALE, PLXNA3, NTRK2, NDUFA5, FCSK, GPC1, RASAL3, TXNIP, CGN, PLEKHS1, QTRT1, FBXL3, MAPK15, PFKM, REX1BD, GDA, RASSF1, CHKB, SEC63, CNOT12, ANO1, PCED1A, FAM216B, MAGED1, FAM177B, SLC9C2, AMER2, RHOD, CPTP, BCAR1, CLDN23, IQCJ-SCHIP1, MYO1C, FAM107A, DMPK, RAB1B, SLC27A3, PRKCSH, GPC2, ZNF469, CTDSPL2, FBXL8, FHOD3, SF3B6, LYSMD3, PCIF1, ASAH2, PSAP, OMD, ELMOD1, SELENOI, NEK6, STAB1, ITPK1, CAPN1, STAT2, HMCN2, PDE2A, WDR24, ICAM5, IQSEC2, TSLIG3B, LAMA1, IGSF9B, AP2S1, TIMELESS, TUBG2, PABIR1, CCDC85A, NOG, DOCK6, CCDC9B, FKBP1C, MFHAS1, SLC26A6, THBS3, INTS1, ZNF331, HIGD1A, EIF4E3, TEP1, APBA3, CORO1B, PAPOLA, PICK1, LRRIQ1, TNXB, TRPM4, SPATA20, BLVRA, CDK10, CPNE1, GUK1, PHETA1, PRELID3A, JOSD2, HEMGN, CNOT6L, TMED1, COL4A4, KIFC2, PLEKHM2, RABGGTA, ITGA3, PLEKHG3, CXXC5, LTBP3, SAMD11, NCF4, FGD2, KRT18, CARD11, GYPA, NEURL4, CACFD1, RASGRP2, SPTBN5, HGH1, PRXL2B, WNT7B, GTPBP3, PRKCZ, RABAC1, GCDH, TMEM132D, TGFBI, SPAG7, ARL6IP4, TCN1, YIF1B, PHLDA2, FTL, PNMA6A, ADAMTS2, MAPK11, NRBP2, WDR13, PTP4A1, CCDC57, ANKRD13D, ALG10B, MAST3, TAGAP, PLAUR, EVA1B, IQGAP3, CLEC10A, GLI1, CXCL16, DOC2B, ACTG1, SEPTIN9, RPS27, C21orf91, NR1H2, CEMIP, GPC3, AIP, PLEKHJ1, MVD, LILRB5, PAMR1, PHLDA3, ITGA7, RHOBTB2, IRF3, CRLF1, ARHGEF17, DPP7, STXBP4, SPTAN1, B3GAT3, ALOX5, LASP1, HSPA1B, TMPRSS6, HOMER3, PGBD5, PLEKHG5, TYK2, JPH2, SIGLEC7, INPPL1, SLC29A2, MYH10, PKNOX2, DYNLT5, MAST2, CUL9, SDR39U1, ACSF2, MED16, COL4A2, XK, WASHC1, BRD1, ZSWIM4, CTSB, CCN3, MAGED4B, PLN, ARHGEF16, HBB, TCOF1, PPP1R35, ARHGEF1, PNKP, SERINC2, GAS6, COL16A1, GPAA1, MYO18A, OLFM2, BIRC3, MVP, TAF6L, ART4, ARPP19, RSPO4, ADAMTS10, FBLN2, AP5M1, KLHL17, TSEN54, CRYBG2, LGALS3, CDH7, LONP1, AP4M1, MPND, RNPEPL1, SPDYA, KRT8, TTC7B, NFKB2, LTBP4, RPS15, EPHB3, FSCN1, PGLS, EHMT2, PLXND1, KCNQ1, ZNF22, LRRC15, PFKP, CUL7, ADCY4, ZNF628, HSD17B14, ARHGAP45, GDF5, TMEM63A, PANK4, JUNB, SBF1, SLC29A1, GAS2L1, ACTG2, RAMP3, RGS19, SLC25A6, PCSK5, ALKBH7, ADCY5, PTOV1, RAP1GAP2, GPSM1, LAMC2, KDM5D, FEZ1, TBC1D17, BPIFB2, TRIB3, CRELD2, ATP5MG, ST3GAL4, NOXA1, FGFR4, STK32C, ARAP1, ZMYND15, FLNA, CFAP157, NOP53, RAP1GAP, CNTROB, LPIN3, SLC25A45, HBM, SHISAL2B, DOHH, PPP2R1A, WWC1, PRG4, SPI1, PFAS, MVK, ZNF512B, RPS6KA4, NR2C2AP, UBTD1, TLN1, NUDT3, CCDC61, CCDC8, PCBP4, LIMK1, EVI5L, MECR, DYSF, FLCN, SPEG, SIRAL2, TIMM44, GGT6, SNTA1, PLXNA1, NICOL1, ZNF276, GGT1, PPP1R26, MANEA, IFI30, ATP13A2, PLA2G15, DOP1B, KIF26B, NUAK1, PPP1R37, ASAH2B, TMED2, TMEM132A, PBLD, DPP3, PIK3R6, MYCBPAP, CSF2RA, NUMA1, HAUS5, MYO1F, IL17RC, TRPV6, MARCO, GATA6, EPB42, ECHS1, SLC68A1, RNASEH2C, STXBP2, HSPBP1, ABCA7, LSP1, TP53I13, SLC34A3, DIO3, SDC1, TSPY3, PFKL, CAD, PRODH, LIG1, RYR2, IFFO1, BPGM, VPS28, MEGF8, NAV2, SHISA3, AKAP19, POLE, SAMD4A, CD302, PTAR1, SPOCK2, NDST1, CLCN7, METRNL, NUBP2, JMJD7-PLA2G4B, AGAP3, PMEPA1, DENND6B, LRRC20, MYO5B, IFITM10, ANGPTL3, GPR34, KIF12, EFR3B, PPP1R12C, GHDC, CDK11A, FAM124B, CTTN, PDZD4, SEPTIN5, STMN3, TSC2, NES, LBH, PPP1R15A, LARGE1, NR1D1, GPRIN2, PLA2G4C, CUEDC1, TAGLN, ZFYVE26, LRFN4, SEC62, RIPK4, SH3GLB2, USP35, LMTK1, COL6A2, PCOLCE, GOLGA8A, CXXC1, PEX10, TRIO, CIC, DUSP15, RTKN, SLC38A10, TRAPPC9, DYNC2I2, PNPLA6, KRAS, CCL20, MRPL50, COL6A1, RILP, LOXL2, TMEM167A, SPTBN1, D2HGDH, PLCD3, MXRA8, PLEKHA4, PGAP3, FBXL19, CDR2L, CHRDL2, RAB24, HBEGF, EXOC3L1, SMIM15, PPP2R3C, B3GNT8, ULK3, COL4A1, FBN1, CCNC, DCTN1, UNC45A, BAX, PLAG1, BOK, INHBA, CHPF, GYPE, TONSL, EMID1, ABCD1, SLC14A1, LEPR, LYVE1, SLX4, POLR2J2, SLC16A5, ZNF326, RNF166, PLEKHA7, LMNTD2, ZYX, EVC, ABHD11, AIFM3, A1CF, FAM193B, TOLLIP, SDF4, PLEKHN1, RILPL1, FADD, TRAF7, ELF3, CEBPA, CSAD, KLHL28, WDFY4, STARD3, NDUFV1, GPRC5D, RGS18, TBX1, PRPF31, PRSS36, MBD3, RGS16, ACTA2, TBCD, CSDC2, BNIP2, PHPT1, HDC, TBC1D3, ZNF467, PDK1, PEPD, TAF1C, IL7R, APOE, MMGT1, PYGB, DBN1, GRK2, DCUN1D1, GSE1, TBX2, MAP3K10, P2RX7, TELO2, KRABD3, ARHGAP42, MEOX2, IRAK1, MATK, BGN, MDFI, CDH23, TRMT2A, C1QC, SDK1, COL8A1, NUDT14, NUAK2, VPS51, EEPD1, GNB2, RCHY1, FLG, ANKRD13B, PTPA, SYCP3, ANAPC11, MMP8, SH2B1, NFKBIL1, RASSF7, TLN2, ACAP3, NXT2, LGMN, KMT5C, LCNL1, PIK3CD, PLXNB1, ANKRD65, IMPDH1, CHCHD6, DENND2A, DDAH2, CCS, EVL, CCDC78, VCL, PIEZO1, ERBB2, GSDMD, MRC2, UBE2K, RALGPS2, TYMP, IER3IP1, TBPL1, HLA-DPB1, TMED9, AEBP1, EIF3E, EPS8L1, HIP1, GPAT2, ACTN4, NUCB1, LRP1, TSPY8, BCR, KLF1, DCHS2, ACADVL, DPYSL4, NAT9, KCNK6, TBC1D2, HLA-F, NECAB3, RAI1, ITGA11, NUP62CL, TNFRSF12A, ARHGEF10L, CTSH, PI15, ACAA1, HLA-DRA, POLR2J3, FAM174C, NAPRT, CXCL5, ABHD13, C1orf122, P4HB, CCDC12, HMG20B, DVL1, MICALL2, DOK1, CTIF, FPGT, ZSWIM8, RAB8B, EVI2A, MAB21L4, F8, ANKS3, RBM10, FN1, APBB3, SPON2, CP, CELSR1, KIFC3, AADACL2, CENPX, CLEC11A, ADAMTS7, STX10, TRIM47, CLTB, PRRC2A, MAD1L1, LDLR, ZAP70, PNPLA2, MYCBP, SDS, RGS11, FAM234A, SEMA3B, PLCG1, HLA-DRB5, SHARPIN, HBG1, CITED4, FAAH, ANO8, ABCC6, MAP2K2, AP2A2, ADGRA2, KPNA5, CLOCK, ASPSCR1, RBM27, CDC42BPG, SGCA, MRC1, DAPK2, SARDH, HRAS, DENND4B, KAZN, ABHD12, UBA7, MAFK, AHDC1, PIDD1, MYH14, BBIP1, SPTBN2, CDKN2B, NSA2, GLI2, MEX3D, ELFN2, MRPL23, TMEFF2, EYA4, GNLY, RGS3, TRIOBP, TAS2R14, SRSF1, SCNN1D, SPOUT1, COL1A2, TRIM65, CDK5RAP3, MICAL2, TOM1, ADAM33, MUC4, COL6A3, COL4A3, LZTFL1, GRN, TPM2, GSTM1, ATP2A3, TSNARE1, LAMC3, COMMD4, DLG5, FKBP8, MTCL1, AFAP1, VAMP4, PPP1R16A, PGAP1, ARID5A, WFS1, ZBTB26, SOWAHD, SMO, NOL3, CNTN3, HLA-DRB1, LRSAM1, SLC49A3, P3H1, FBXO32, CHMP6, KDM2B, SAPCD2, AARS1, TGFB1I1, TRAF4, SLC27A4, GPC5, RABEP2, MDK, KIF26A, CPSF1, MYO10, STK11IP, CBLC, SFN, EVPL, PLXNB2, DHX58, EYS, ACTN2, CD276, SCX, GOLGA3, MTHFD2L, TNFRSF14, MCEMP1, ZNF784, CEACAM6, NTM, KANK2, PAXX, ZNF524, AXIN1, LLGL2, C2CD4B, RBCK1, SHANK1, CLDN6, SLC30A6, MATCAP1, MYO9B, SNAI3, ZNF316, SMPD1, TEDC1, CERCAM, MAN2B2, PRH1, MAPKBP1, SQSTM1, GRIPAP1, CNKSR1, RHAG, ICAM1, ISOC2, TRADD, SLC17A9, FOLR1, SUGT1, FADS3, SNRNP48, IGFBP7, PTK6, OARD1, POF1B, LRRC14, GGA1, CAMK2A, REEP4, DYNLT3, ACTB, LRP5, TREM2, FLII, NLRX1, WDR18, DOC2A, ARHGEF2, LGR6, RAB6D, MAP7D1, EXOC3L4, NCF2, NIBAN2, BICDL1, KANK1, MYL6B, KCNIP4, ARHGAP22, GPIHBP1, EFEMP2, PLEKHH3, POLD1, ARSA, SVIP, ARVCF, KCNJ5, GDPD3, HSF1, PTPN23, EIF5AL1, RASGRF2, RNH1, GGTLC2, UNC5B, PLCD1, YJU2B, DECR2, BMP2, PGGHG, ENGASE, FBP1, SHB, ATG16L2, DLL1, NDUFB7, ELP4, FGF18, SSBP4, IL17RE, VWA1, IRAG1, NNMT, WFDC1, HTRA1, JAG2, SCAND1, PGGT1B, PRPF6, ACOT7, PTGER1, LPA, HLA-G, MBNL3, TUBB2B, TBCEL, DDX39A, MRNIP, EHBP1L1, KCP, DNAAF3, INTS11, CHRD, SMARCA4, PWWP2B, LPCAT4, TMEM175, FIBCD1, AJUBA, ITGAM, PPL, ARL2BP, APRT, HLA-C, PKN1, TARBP2, HOOK2, ASAP3, MMP23B, LAD1, SLC4A2, CRACD, ACP5, YJU2, THBS2, ACTN1, ALG10, SHOC1, ZNF76, ARSI, CNPY3, PLEC, CD300LF, SMARCD3, PCDH7, SYMPK, CTSZ, SH2B2, RBM7, ADGRB1, LRP2BP, NISCH, SPICE1, NAGK, NLRP1, HAUS7, GINS4, RPAP1, AARS2, NME3, LIMD2, SGSM2, TMEM52B, CLIC3, FLNB, PLA2G6, BCAM, FHIP2B, HLA-DQB1, NCAPH2, RABL3, PPP6C, LRRC9, LAMA5, TSPAN4, GRAMD4, COL23A1, NCOR2, MRPL41, ZMIZ2, POFUT2, DOK4, DNAH1, LOXL1, P3H4, MRI1, ZFAND2B, CCDC124, PCSK6, BCAN, ENTPD6, PTPN21, DNPH1, ZBTB17, FKBP10, CYP27A1, TRABD, MAP9, PODXL2, ZNF205, LAMTOR4, TK1, ABCC10, SACK1A, ADRM1, NPM3, TACC3, CTSD, CD151, HSPA12B, ZNF681, SPPL2B, DGKD, TMEM120B, XIRP1, INO80E, APOBR, EMC10, IFT140, SACK1G, TMCO1, C9orf72, EXOC7, SLC3A2, RRBP1, TCIRG1, FASTK, NUDT16L1, CABLES1, HMOX1, SHROOM3, GMIP, ASL, ADCY6, EXD3, PLAC9, DUS1L, MAN2B1, HDAC6, VAV2, LLGL1, TOM1L2, MARCHF1, CST6, CCND1, SMTN, CTNNBIP1, TOR4A, USF2, GIPC1, AVPI1, LDLRAD2, ITGB4, TRAF2, MUC21, LGI2, TAS2R4, VPS16, NAPSA, STC1, PLVAP, KRT19, CD248, ABI3, MYO1E, MPP3, AAMP, USP5, BBC3, UBXN11, TTYH3, FBXW5, OSBPL7, CRB3, QSOX1, RAB6C, EMILIN2, MEPE, FMNL1, ADCK5, FLT4, SKIC2, C1orf35, SLC39A4, PSORS1C1, PYCR1, TYROBP, SYNE1, NBEAL2, ARL6, CTBS, CACNB1, RAB11FIP1, LAMA3, C16orf89, CHMP1A, SLC25A29, MEX3B, NAT14, LAMB3, FAM237B, RHBDF1, POLM, ROGDI, USE1, PIMREG, PTEN, TFE3, MSLN, GPATCH11, TAS2R30, SELE, MAPK8IP3, LRRC45, HSPG2, RUSF1, GLYCTK, PPP6R2, BRAT1, SYNJ2, MCM3AP, FBXO44, SFXN3, RENBP, ADCY7, SHKBP1, PC, DUSP8, ATG101, EPPK1, CCN2, PTH1R, PLD2, SH3TC1, CLIC2, MYO15B, FAM156B, NINL, PSD4, APLP1, GABRB2, UQCRC1, MMP28, DZIP1L, STX4, MROH1, HEXD, ZNF181, TWF2, NAGLU, PCNT, DCAF15, POTEB3, ATP10A, PRRC2B, MUS81, ITPR3, MAN2C1, KLHDC8B, CYTH2, IDUA, IQSEC1, SPTA1, TRIM10, PKP3, ABCC3, PIGG, SLC2A4RG, MYH9, TMTC3, LRRC75B, SACK1E, EPHA2, PRIMA1, CAVIN1, RUSC2, SCRN2, PKP1, NUPR1, CYP4B1, PPP1R14B, BAIAP2, UBE2W, WTIP, NR4A1, CD36, HNF1B, PACSIN3, SNX8, CCDC22, MLPH, CATSPER1, KHDRBS2, RMDN3, G6PD, CHTF18, EXOC3L2, G0S2, IGSF8, SLC52A2, CIMAP1B, FBLIM1, TMCO4, LTBP2, ADAMTS12, MAP1S, CYP2B6, PGAP6, LZTR1, ANAPC2, PCYT2, GPR22, CD320, ASMTL, TLCD4, SSC5D, NT5C3A, CCHCR1, UPK3B, RPL3, DNAJB14, BORA, XAB2, EML2, BEST3, PRAG1, FLNC, HBG2, FRAS1, NECTIN2, EPHB6, SLC9A3, EVA1A, SELENOO, RECQL4, ARHGEF40, OGFOD3, LSR, THAP5, MCRS1, ENPP4, DTD2, AGRN, TMEM125, THTPA, CAPN10, PITPNM1, DVL2, FAM156A, RAB3IL1, C1QB, TRO, LZTS1, P3H3, LENG8, FSCN2, STUB1, LGALS3BP, EGR2, ECSIT, CYP2D6, LILRB3, LPCAT1, FDXR, MTSS2, ELN, CCDC159, CX3CL1, RAPGEF1, COLGALT1, LRRN4, TENT5C, RPP25, ACO2, PLCB3, LMNA, ADAMTSL2, MNMIP1, TMEM44, LRP3, MOB4, AKAP17A, HKDC1, TTC7A, CBLL1, UBXN6, MPRIP, SMTNL2, PTPRF, COL18A1, RAB17, HR, YES1, HDAC10, HPS1, AURKAIP1, MASP2, SMG9, OSCAR, CFD, CENPM, CNOT7, PCBP1, SGSH, POLRMT, INF2, ATXN7L2, ZGPAT, RFX1, SNRK, CCDC88B, HLA-DMA, TSSC4, DHX34, CEP170B, JPH1, MGAT2, SUGP2, LRPAP1, ECI1, ALS2CL, NHERF2, RAP1A, MRPL28, BCL7C, BAIAP2L2, MYH11, OBSCN, UHRF1, SH3BP4, CA8, ABR, KRT1, ZNF74, TBC1D9B, ZNF654, RRP7A, GGT7, SLC2A9, COMT, SLC37A2, CLN5, CNN1, MOB2, IGF1, ABCA2, NYAP2, SUMF2, TYRO3, NDUFS7, TRIP6, TRPM2, HK3, TAPBPL, GADD45A, MGAT4B, DEPDC1, ENPP5, ARFGAP1, ANO9, TSPAN32, MUC16, TMEM160, CD81, MACF1, VMA21, ITGA9, COTL1, UPK3BL2, HDGFL2, MTG1, GJC2, PTK7, SIGIRR, TUBB2A, ITGB6, MCOLN1, LDB2, LPAR2, KAZALD1, RAPGEF3, TMEM100, TP53I3, STRIP1, ASB2, AKR1A1, DENND1C, RIMOC1, MZT2B, CFL2, TFPT, LAMB2, RFESD, COLEC12, DES, DPP8, ARG1, NDUFA13, SIL1, SHROOM1, ATP5F1D, ACOT2, ADAMTS13, DGAT1, PIGF, GSN, CHST9, SIPA1L3, COL5A3, IMPG1, ITGB2, IRF5, TNFRSF18, MDGA1, TALDO1, CACNA1G, LMNB2, STK25, PARP10, AHSP, MCM5, DNM1, GMDS, HACL2, COPE, KLC2, EME2, SLITRK6, APOB, ITGB5, SCRIB, TMEM141, CXXC4, NOD1, PRSS22, CRHBP, ANKRD1, ZNF414, DHPS, GPR18, DNAI4, FZD8, KRT80, ARHGAP4, GAA, LYNX1, NUDT1, MROH6, SUN2, HBD, RNF40, THOP1, HBA2, CBARP, CR1L, ST14, ABHD17A, APOC1, POLR2M, NPHP4, COL5A1, TAF9B, AIFM2, KAT2A, SCAF1, PCDHGC4, CEP250, PRRG1, SART1, SLC25A36, KCNAB2, TXNRD2, PHLDB1, SRP9, IDH2, CC2D1A, WNT11, SNAPC2, CEP131, SLIT3, PPP2R3B, PXDNL, PLXNA4, CDK5RAP2, OAF, RO60, UAP1L1, EML3, COL5A2, RFXANK, TMEM259, AMDHD2, SREBF2, CD4, KCNMB1, TMED7, ADAMTSL1, FCGRT, PDXK, POTEG, GADD45B, HBA1, RGL3, CAND2, HLA-DMB, TNK2, PABPC1L, SSH3, MEGF6, HACD4, SLC4A3, FOXP4, PODNL1, PLEKHO1, CROCC2, C1QA, ECH1, PDLIM2, SMIM29, ANTKMT, GPR153, STAC, NAGPA, SACK1H, EPS8L2, HES4, RARRES2, NFATC4, CIAO3, CA1, ATAD3A, PRKAR2B, PAPLN, GNPDA2, SORBS3, CACNA1C, ALDH3B1, CRACR2B, GNB1L, OBSL1, GPR88, CHID1, FHOD1, MCRIP1, CTSA, HCFC1R1, RAB15, PALM3, TKFC, SLC4A1, SH3RF2, NOTCH3, PPP4R4, PTGER4, JUN, ARSJ, ARL6IP1, CAPZA2, TMUB1, OSGIN1, CPXM1, BDNF, EIF3C, CARD9, CCDC9, VASH1, CCDC154, SRPK3, CAVIN3, NCKAP5L, SLC27A1, ADAM19, EMILIN1, THOC6, ZNF92, TM9SF3, P2RX2, MAPK12, DNAI2, PLPPR3, MS4A1, RCN3, UMAD1, COL12A1, RHPN1, TLE2, TMPRSS11D, MIGA2, OPLAH, NUDT18, CR2, GYPB
Column: 12931_2021_1797_MOESM4_ESM.xlsx-Group5-Gene; 12931_2021_1797_MOESM13_ESM.xlsx-Group5-Gene

Genes (93): CRACR2B, CCDC154, EPS8L2, SLC9A3, PPP1R13L, ICAM5, YES1, SLC34A3, HDC, PTP4A1, MVD, EPHB6, GPAT2, HBB, MEGF6, SLC4A3, ANO9, PPP2R3B, RHPN1, UAP1L1, EVPL, SNRK, CHTF18, DAPK3, LMTK3, SAMD11, SLC26A2, CA1, PGGHG, MMP23B, TMEM100, MUC4, CBLL1, CCDC61, TMED5, HOOK2, RPS27, MTCL1, MYH14, PABIR1, CFAP410, PIK3R6, ANO8, CD302, NINL, ARL6IP1, AHSP, HEMGN, CEP131, RBM27, PRODH, IDUA, KIF12, PPP1R12C, ENO3, SCRIB, LMNTD2, ARHGEF16, KIFC2, AKAP17A, MROH6, CCDC88B, DYNLT3, TMED2, KIF7, MNMIP1, MIB2, XK, SEMA3B, CCDC9, LRRC45, MMGT1, PPP1R35, RAB17, GPRIN2, BAIAP2L2, COL16A1, IL7R, CROCC, EPS8L1, ADGRB1, MAP3K10, BPGM, TENT5C, AIFM3, FKBP1C, TM9SF3, VMA21, F8, SLC16A8, PDZD4, PI15, RAPGEF3
Column: 12931_2021_1797_MOESM5_ESM.xlsx-DE_genes_in_ACDMPV-Gene_name; 12931_2021_1797_MOESM5_ESM.xlsx-DE_genes_in_ACDMPV-Gene_stable_ID
Caption: Ninety-four genes were commonly deregulated in all ACDMPV individuals (Additional file **5**)  Additional file 5. List of 94 genes commonly deregulated in all ACDMPV individuals

Paper: PMC8314029 (part 2 of 2)
